Paper: PMC10308741
Gene lists read by software from the paper's tables and supplementary files (Rummagene). Names were converted to human gene symbols, whatever the organism studied; row order is not kept.

Column: 12944_2023_1829_MOESM1_ESM.xlsx-Table_S1-Table_S1_-_Mouse_HDL_particle_proteins_identified_previously_in_two_or_more_studies
Caption: studies on HDL that used proteomics on human, mouse and rat samples (supplementary Tables S**1**)  Additional file 1: Table S1.Mouse HDL particle proteins identified previously in two or more studies. Table S2. Acquired mouse and rat HDL proteomic studies information (2005-2021). Table S3. Human HDL proteins identified previously in three or more studies. Table S4. Acquired human HDL proteomic studies information (2005-2021)
Genes (102): ITIH4, C4B, HGFAC, TFRC, PROS1, APOA1, C2, C8A, LAP3, HRG, SELL, SERPINC1, VCAM1, CFI, C3, MBL2, CFH, SERPINF2, APOE, LIFR, F5, ITIH2, PON1, SOD3, FETUB, CPN2, PKM, C5, MST1, APOC3, GPX3, C4BPA, AGT, SERPINA10, HBA1, PSAP, APOC1, PROC, CP, C1R, ACTB, TTR, AHSG, CA2, CLU, APOC4, C8G, ECM1, ALDOB, FGB, A2M, CPN1, GSN, F10, KLKB1, CSF1R, IL1RAP, KNG1, PLG, FGG, APOA4, GPLD1, APOA2, FLT4, LRG1, VTN, APOH, MASP2, LCAT, PLTP, C1S, CFB, ALB, IGFALS, ITIH3, SERPIND1, AMBP, FN1, APCS, F13B, ITIH1, MASP1, LUM, SERPINA1, EGFR, APOB, CFD, GC, HPX, APOC2, APOM, APOD, F2, C7, C8B, TF, SERPING1, F12, PROZ, AFM, HP, FGA

Column: 12944_2023_1829_MOESM1_ESM.xlsx-Table_S3-Table_S3_-_Human_HDL_proteins_identified_previously_in_three_or_more_studies
Genes (277): SAR1A, CP, CAMP, MMRN2, GLIPR2, LPA, PODXL, APOM, LMAN2, PF4, LYZ, PROS1, CRP, CFH, APOC2, CCDC126, IGF2, A1BG, CD9, APOC1, PF4V1, APOA5, CFI, HBB, PTGDS, RAB10, ANTXR1, ANGPTL3, C5, KLKB1, CRTAC1, ITIH1, CD36, AGT, PLG, PROCR, THRB, APOA1, HSPD1, FAM177A1, SAA1, DCD, LTF, TUBB1, ITIH3, PLTP, FERMT3, LACRT, GPLD1, ARF3, VTN, VCP, RPS5, C2, ITGB2, DSG1, EEF1A1, GYPA, GIP, PKP1, RAB5C, DSC1, TMSB4X, FGB, GAPDH, SELL, APOC3, HLA-B, C9, PRSS3, FGFBP2, TPI1, GGT5, ITGA2B, APOL1, JUP, C1QC, ORM1, BPNT2, GSN, IGFALS, PLXDC1, AZGP1, ICAM3, ITGA2, TFPI, FCN3, F13B, ENO1, PLA2G7, CD44, PAFAH1B1, SERPIND1, ALB, SERPINA11, APOA2, RBP4, CA1, PRDX2, S100A6, APOB, DIAPH1, CD99, MSN, GC, SHBG, HSP90AA1, PZP, FETUB, C1orf56, APOA4, SHH, PKM, C4BPA, RAB1A, GGT1, INHBC, STOM, PGLYRP2, LCAT, ITIH2, C4A, SERPINA5, HBA1, PLIN1, C6orf120, F12, IGLL5, PRSS1, SERPINC1, HRG, C8G, FLNA, DSC3, YWHAB, SERPINA1, S100A9, ITGB3, CFB, CD5L, PRDX1, CLU, FN1, SAA2, SERPINA10, RPS27A, YWHAZ, SERPINA3, ECM1, RUNDC3A, HABP2, APOC4, GAL, S100A11, C8A, ATRN, SERPING1, FABP5, SERPINF2, C1RL, PRDX6, CPN2, APOH, SLC4A1, SERPINA6, HLA-A, THBS1, DSP, C3, LDHB, PCYOX1, KITLG, GGCT, A2M, TF, ACTN4, B2M, ACTB, TPM4, C4BPB, APOE, SERPINA7, PFN1, GP9, BLMH, PON3, PIP, HPR, CETP, APCS, ITGB1, C1S, ALDOA, F13A1, TXN, KRT14, ANPEP, PON1, APOD, RAP1B, HGFAC, F2, PPBP, SAR1B, C8B, LCN1, CFD, CST4, LGALS3BP, FGA, AHSG, ACTG1, SFTPB, HPX, CD248, C4B, PIGR, C6, TTR, GP1BB, CPB2, HSPB1, CFHR2, AFM, TLN1, IGFBP3, LRG1, VWF, CLEC3B, C1QB, SCGB3A2, MYH9, SERPINF1, ANTXR2, HP, AMBP, KNG1, CPN1, ITIH4, CAT, BPIFB1, ORM2, FGG, C1R, ACTN1, SERPINA4, ACTA2, PCSK9, APMAP, COL18A1, CFL1, F5, JCHAIN, CFHR1, LUM, BTD, MADCAM1, FBLN1, VCL, CNDP1, CA6, CST3, CD99L2, SOD3, ERVMER34-1, LBP, TPM3, IHH, GP1BA, APOF, C7, SELENOP, F10, SCGB3A1, SAA4, PSAP, PLA2G12B

Column: 12944_2023_1829_MOESM2_ESM.xlsx-Table_S5-Table_S5_The_MS_data_of_L_M_S-HDL_subclasses_from_healthy_males_n_6
Caption: count in the three HDL subclasses was drawn according to unique peptide counts (Table S**5**)  Additional file 2: Table S5. The MS data of L/M/S-HDL subclasses from healthy males (n=6). Table S6.The MS data of L/M/S-HDL subclasses from rats (n=3)
Genes (111): HBB, C4BPA, SELENOP, ACTG1, APOM, SERPINA6, CFHR1, FBLN1, CFI, AFM, APOL1, C9, SERPIND1, C8G, APOB, C3, C6, CPN1, SERPINC1, APOA2, IGFBP3, C1R, FN1, GPLD1, APOE, PLG, FGB, CRTAC1, APOA1, C8B, ORM2, HRG, IGLL5, C1S, F2, HPX, APCS, CAMP, CAT, ORM1, C2, SELL, SERPINA7, GSN, C1QC, SERPINA10, ITIH4, F5, C5, PON3, ATRN, C4B, FGG, SERPINF2, AMBP, GC, CLU, HBA1, ITIH1, A2M, ANPEP, APMAP, C7, AHSG, BTD, VWF, LUM, HABP2, F10, LGALS3BP, CFB, IGF2, CLEC3B, CPN2, ITIH2, APOH, A1BG, PZP, PLTP, C1RL, PROS1, KNG1, TF, HGFAC, IGFALS, KLKB1, PCSK9, CP, HP, ALB, F12, SERPINA3, VTN, C4A, PLXDC1, APOD, CNDP1, FGA, CFH, CFHR2, SAA4, JCHAIN, SERPINA1, CD5L, APOA4, PGLYRP2, ECM1, SERPING1, PON1, ITIH3, C8A

Column: 12944_2023_1829_MOESM2_ESM.xlsx-Table_S6-Table_S6_The_MS_data_of_L_M_S-HDL_subclasses_from_rats_n_3
Genes (97): APCS, C8B, CPN2, C2, PROS1, ITIH4, AMBP, FETUB, F12, APOH, FGA, CFH, C1S, PROZ, APOA4, FGG, CLU, ITIH3, PLG, SAA4, C3, HPX, MASP1, C8G, APOE, GPLD1, F13B, FN1, APOA2, SERPING1, F10, ECM1, APOM, PGLYRP2, C9, TF, VCL, F9, PON1, MASP2, HP, LUM, SELL, SERPINC1, GPX3, HGFAC, ITIH1, CA2, C8A, CFHR1, APOC2, APOC3, C1R, IL1RAP, KNG1, PKM, F2, APOA1, ALDOB, CSF1R, SERPINA6, ALB, IGFALS, APOC4, GC, HSPA5, ITIH2, CPN1, APOC1, THBS1, SOD3, AHSG, C4BPA, VTN, AFM, CFD, VWF, C6, CP, C5, LCAT, HBA1, HRG, CFB, CFI, TGFBI, APOB, FGB, SERPIND1, EGFR, PSAP, FBLN1, PROC, SERPINA1, CRP, SERPINA10, KLKB1
